Paper: PMC9500863
Source: Rummagene, which extracts columns of genes from supplementary tables. Genes are given as human symbols even where the study used another organism, and not in the table's order.

Column: ijms-23-10597.nxml--Unnamed_0
Caption: sequences of FANCM, BRCA2, RAD51, TOP2A, CDC45, LMP1, BZLF1, and β-actin are listed in **Table 3**  Primers for quantitative real-time PCRBRCA2FANCMRAD51TOP2ACDC45LMP1BZLF1β-actin
Genes (10): MCM9, MCM6, POLE, PRIM1, CDC7, TOP2A, POLA2, CDC6, MCM4, CDC45

Column: ijms-23-10597.nxml--Genes
Caption: sequences of FANCM, BRCA2, RAD51, TOP2A, CDC45, LMP1, BZLF1, and β-actin are listed in **Table 3**  Primers for quantitative real-time PCRBRCA2FANCMRAD51TOP2ACDC45LMP1BZLF1β-actin
Genes (6): FANCM, RAD51, BRCA2, PDLIM7, TOP2A, CDC45
